Paper: PMC9132959
Gene lists read by software from the paper's tables and supplementary files (Rummagene). Names were converted to human gene symbols, whatever the organism studied; row order is not kept.

Column: 41598_2022_11441_MOESM1_ESM.docx-0-Supplementary_Table_1_Apoptosis_Related_Genes_List_of_the_TaqMan_Array_Human_Cellular_Apoptosis_1
Caption: Pathway was utilised to investigate gene expression regulation of 92 apoptosis-related genes (Supplementary Table **S1**)  Supplementary Information
Genes (41): BID AIFM1 FASLG MDM2 APAF1 IKBKG CDKN2A IL6 DAPK3 FADD DFFA F2RL3 BCL2L11 CASP8 AKT1 IL2 KDR NFKB1 IGF1 CFLAR CASP3 CHUK IGF1R BAX BAK1 BCL2 KIT BBC3 ENDOG CASP9 ATM CASP7 BIRC2 DAXX MET DFFB IKBKB CHEK2 BAD EGFR IKBKE

Column: 41598_2022_11441_MOESM1_ESM.docx-0-Supplementary_Table_1_Apoptosis_Related_Genes_List_of_the_TaqMan_Array_Human_Cellular_Apoptosis_3
Caption: Pathway was utilised to investigate gene expression regulation of 92 apoptosis-related genes (Supplementary Table **S1**)  Supplementary Information
Genes (44): RPS6KA1 RIPK1 PIK3R2 RELB TP53AIP1 PARP2 RPS6KA4 RELA NFKBIA PARP3 NFKB2 PARP1 TGFB1 VDAC1 PIK3R1 SLC25A4 NFKBIB NFKBIE TSPO RPS6KA3 VDAC3 RPS6KA2 PRKCD TRAF2 PIK3CA PPID PIK3CD TNFSF10 TP53 PRKCA RPS6KA5 PRKCB PRKCE SLC25A6 TNFSF12 TNF PIK3CB SLC25A5 PRKCZ REL VDAC2 TRADD PMAIP1 PARP4
